Paper: PMC4766407
Gene lists read by software from the paper's tables and supplementary files (Rummagene). Names were converted to human gene symbols, whatever the organism studied; row order is not kept.

Column: srep21810.nxml--Gene
Caption: relative gene expression was normalized to GAPDH. The information of primers is shown in **Table 2**  Primer information for RT-qPCRPRMT1eotaxin1CCR3COX2VEGFSTAT6GAPDHPIAS1RKIP
Genes (8): PIAS1 STAT6 MT-CO2 VEGFA PRMT1 PEBP1 CCR3 GAPDH
